Gene lists read by software from the paper's tables and supplementary files (Rummagene). Names were converted to human gene symbols, whatever the organism studied; row order is not kept.

Genes (17): CTDP1 EFNB1 FAM20B HUWE1 IPO5 KDM5D MBD1 MTMR6 PCDH8 PRDM15 TIAM1 TRAPPC10 URB1 XPNPEP2 ZFX ZFY ZNF236
Column: 13039_2015_Article_140.nxml--Gene
Caption: was developed with specific primers for the targeted loci (situated at chromosome 13, 18, **2**)  Summary of the targeted regions for screening of common aneuploidiesFAM20BMTMR6PCDH8IPO5MBD1ZNF236CTDP1URB1TIAM1TRAPPC10PRDM15ZFYKDM5DZFXHUWE1EFNB1XPNPEP2

Paper: PMC4495615
